Paper: PMC8722728
Gene lists read by software from the paper's tables and supplementary files (Rummagene). Names were converted to human gene symbols, whatever the organism studied; row order is not kept.

Column: pgen.1009953.s012.xlsx-Feuil1-Unnamed_1
Caption: See also the supplementary files S1 Methods and **S1 Table**  Supplementary Primers List.(XLSX)  Click here for additional data file
Genes (26): IL1B CASP9 BCL2 EEF1A1 MCM3 TK1 CDKN2A PMAIP1 CXCL8 CARS1 CDT1 TSC2 BBC3 BAX LARS1 CDC6 YARS1 BCL2L11 CDKN1A TBP PPIA MAF1 BRF1 EZH2 CASP3 BCL2L1
